Paper: PMC7106536
Gene lists read by software from the paper's tables and supplementary files (Rummagene). Names were converted to human gene symbols, whatever the organism studied; row order is not kept.

Column: mmc1.docx-1-Name
Genes (14): G6PD, HPRT1, GUSB, TUBB, TBP, ALAS1, ABCF1, EEF1G, GAPDH, POLR2A, RPL19, POLR1B, OAZ1, SDHA
